Source: Rummagene, which extracts columns of genes from supplementary tables. Genes are given as human symbols even where the study used another organism, and not in the table's order.

Genes (9): C6 C4A SUPT20H C3 C2 C9 C7 C5 C12orf57
Column: pone.0231026.s002.docx-3-C1; pone.0231026.s001.docx-3-C1
Caption: (DOCX)  Click here for additional data file

Genes (6): F7 F3 ATP5PF F8 F5 F2
Column: pone.0231026.s002.docx-6-F1; pone.0231026.s001.docx-6-F1
Caption: (DOCX)  Click here for additional data file

Paper: PMC7117739
